Paper: PMC3120753
Source: Rummagene, which extracts columns of genes from supplementary tables. Genes are given as human symbols even where the study used another organism, and not in the table's order.

Column: pone.0014821.s003.xls-Sheet1-Symbol
Caption: 10 were found to be positively correlated with age in our study as well (**Table S2**)  Array probes found to be positively correlated with age in blood (published data) and in saliva (present study).(0.04 MB XLS)  Click here for additional data file
Genes (10): ATP8A2, B3GALT6, CELF6, CPLX2, GLRA1, KCNK12, LEP, NPTX2, SLC5A7, TSPYL5

Column: pone.0014821.s002.xls-Sheet1-Symbol
Caption: absolute correlation values greater than 0.57. A total of 88 probes correlated with age (**Table S1**)  88 loci significantly correlated with age TargetID represents the exact Illumina probe on the array, Chr: chromosome number, Gene_ID: NCBI Gene database locator, Symbol: gene name, r: correlation coefficient, p-value: significance of correlation, q-value: significance corrected for multiple comparisons.(0.04 MB XLS)  Click here for additional data file
Genes (75): ABHD14A, ACSS2, ADRA2C, ADRB1, ARAP3, ASPA, ATP8A2, B3GALT6, BARHL2, CDH5, CELF6, CPLX2, CSNK1D, DCC, EDARADD, ELN, FBLN2, GATA4, GCM2, GHDC, GLRA1, GREM1, GRIA2, HNRNPL, HOXB4, HTR7, IRF8, KCNA5, KCNC1, KCNC3, KCNG3, KCNK12, KLF14, LAG3, LEP, LRRC2, LTBR, MCHR2, MKX, MOXD1, NEFH, NEFM, NPTX2, NRN1, NRSN1, PCDH8, PCDHGB4, PCDHGB7, PDE4C, PGLYRP2, PNMA2, POU4F2, RENBP, RGCC, SHOX2, SLC14A1, SLC15A3, SLC5A7, SMPD3, SPAG6, SPMIP5, TAFA4, TBX20, TCEA2, TCL1A, TOM1L1, TRIM58, TSPYL5, VGF, WNK2, ZIC1, ZNF154, ZNF540, ZNF667, ZNF671
